Paper: PMC9476800
Gene lists read by software from the paper's tables and supplementary files (Rummagene). Names were converted to human gene symbols, whatever the organism studied; row order is not kept.

Column: main.nxml--Key_targets
Caption: targets and the key components for Dangshen to treat gastric cancer were shown in **Table 5**  Key targets of Dangshen in treatment of gastric cancerAKT1PIK3CAJUNSRCIL6FOSIGF1CCND1TNFVEGFATP53RPS6KB1ITGB3
Genes (13): TP53 SRC ITGB3 IGF1 TNF FOS JUN IL6 PIK3CA RPS6KB1 CCND1 AKT1 VEGFA
